Gene lists read by software from the paper's tables and supplementary files (Rummagene). Names were converted to human gene symbols, whatever the organism studied; row order is not kept.

Genes (10): GFAP, CR1, ACE, DMPK, HLA-DRA, TREM2, FAM13C, PPP1R9B, ZSCAN26, SLC15A3
Column: nihpp-2023.06.20.23291605v1.pdf-2-Unnamed_0

Genes (10): SLC30A3, RAB29, GPNMB, CD38, MMRN1, VKORC1, SHROOM3, IDUA, ZSWIM7, NDUFAF2
Column: nihpp-2023.06.20.23291605v1.pdf-3-Unnamed_0

Paper: PMC10327185
